Paper: PMC6663606
Source: Rummagene, which extracts columns of genes from supplementary tables. Genes are given as human symbols even where the study used another organism, and not in the table's order.

Column: v1.xml-Table_2-Gene
Genes (8): VEGFA, COL1A1, FGF2, ACTA2, MMP1, MMP3, PPARG, CCN1
